Paper: PMC4476454
Source: Rummagene, which extracts columns of genes from supplementary tables. Genes are given as human symbols even where the study used another organism, and not in the table's order.

Column: supp_ddv150_ddv150supp_table8.xlsx-Sheet1-oPOSSUM
Caption: Supplementary Data
Genes (104): AR, ARID3A, ARNT, ATF1, ATF2, CEBPA, CEBPB, CREB1, CREM, CTCF, CTNNB1, E2F1, E2F4, EBF1, EGR1, ELF5, ELK1, ELK4, ESR1, ESR2, ETS1, ETS2, ETV4, FEV, FLI1, FOS, FOXA1, FOXD1, FOXF2, FOXI1, FOXO1, FOXO3, GABPA, GLI1, GLI2, HIF1A, HINFP, HLF, HNF1A, HNF1B, HNF4A, HOXA5, HOXC8, INSM1, IRF1, IRF2, JUN, JUNB, JUND, LEF1, MAX, MEF2A, MYC, NFATC2, NFE2L2, NFIA, NFIL3, NFKB1, NFYA, NHLH1, NKX3-1, NOTCH1, NOTCH3, NOTCH4, NR2F1, NR3C1, NR4A2, PBX1, PLAG1, POU5F1, PPARG, RARA, RARB, RBPJ, REL, RELA, REST, RREB1, RUNX1, RXRA, SMAD3, SMAD4, SOX9, SP1, SP3, SPI1, SPIB, SRF, SRY, STAT1, STAT3, TBP, TBXT, TCF7L2, TEAD1, TF, TFAP2A, TP53, USF1, USF2, VDR, YY1, ZEB1, ZNF354C
